Gene lists read by software from the paper's tables and supplementary files (Rummagene). Names were converted to human gene symbols, whatever the organism studied; row order is not kept.

Genes (10): CCL20, CXCL1, ERN1, GFPT1, GFPT2, GNPNAT1, IRF1, PGM3, PPIA, UAP1
Column: gkad077.nxml--Gene
Caption: assays were performed using iTaq SYBR Green Master Mix (Bio-Rad) and gene-specific primers (Table **1**)  Quantitative RT-PCR primersGFPT1GFPT2GNPNAT1PGM3UAP1XBP1sXBP1uXBP1us (Total)IRF1CCL20CXCL1IRE1PPIARSV N

Paper: PMC10164557
